Source: Rummagene, which extracts columns of genes from supplementary tables. Genes are given as human symbols even where the study used another organism, and not in the table's order.

Genes (5): ATM BARD1 BRCA1 BRIP1 CHEK2
Column: cancers-17-01819.nxml-Table_3-Unnamed_0

Paper: PMC12153586
